Paper: PMC11668898
Source: Rummagene, which extracts columns of genes from supplementary tables. Genes are given as human symbols even where the study used another organism, and not in the table's order.

Column: 41419_2024_7316_MOESM1_ESM.docx-2-Genes_involved
Genes (5): ATP8A1, BAHD1, CTSD, JAK1, MYLIP
